Paper: PMC7181873
Gene lists read by software from the paper's tables and supplementary files (Rummagene). Names were converted to human gene symbols, whatever the organism studied; row order is not kept.

Column: 41419_2020_2484_MOESM3_ESM.docx-1-Gene
Caption: Supplementary tables
Genes (8): ATF6 CACNA1G CACNA1H CTSB CTSD EIF2AK3 ERN1 LAMP2
